Paper: PMC7443692
Source: Rummagene, which extracts columns of genes from supplementary tables. Genes are given as human symbols even where the study used another organism, and not in the table's order.

Column: mmc2.xlsx-12-Gene
Caption: addition, proteolytic digestions followed by proteomic analyses confirmed that the proteins were highly purified (**Table S12**)  Document S2. Tables S1–S16
Genes (14): ACE2, CLSTN1, EEF2, FBN1, GAPDH, GRN, HSPA1A, LTBP4, NID1, NUCB1, PKM, PXDN, SFPQ, TNC
